Paper: PMC8544681
Gene lists read by software from the paper's tables and supplementary files (Rummagene). Names were converted to human gene symbols, whatever the organism studied; row order is not kept.

Column: tropicalmed-06-00174.nxml--Gene
Caption: of forward and reverse primers. The primers used in the reaction are presented in **Table 1**  The primers and analysis conditions of nine host genes involved in immune response and malaria parasite binding (amino acid/nucleotide positions with mutation and genetic analysis) under investigationsMCP-1TGFβ-1TNFαIL4 VNTRIL-6IL-10TLR-4CD-36ICAM-1
Genes (5): IL10, CCL2, ICAM1, TLR4, IL6
